Paper: PMC9160443
Gene lists read by software from the paper's tables and supplementary files (Rummagene). Names were converted to human gene symbols, whatever the organism studied; row order is not kept.

Column: LSA-2021-01350_TableS3.docx-0-Genes
Genes (6): VDAC1, TYR, MITF, TYRP1, DCT, GAPDH
